Paper: PMC12728497
Source: Rummagene, which extracts columns of genes from supplementary tables. Genes are given as human symbols even where the study used another organism, and not in the table's order.

Column: CAC2-45-1645-s001.docx-3-Genes_in_methylation_panel_n_2_682
Genes (241): ZFP36L2, OSBP2, B4GALNT1, ZNF12, IGFBP4, SH3YL1, HOXA4, CNTN2, ENOPH1, COL5A2, WASF3, GATA4, TRPC6, EHD3, EEF1D, AKAP7, CHST15, COL6A2, SP8, TSHZ3, VASH2, MEIS2, NLRC5, DOCK4, IGF2BP1, KCNA10, TRIM7, EPS8L1, TAMALIN, ETF1, C1QL2, LVRN, HPCAL4, RIPOR3, WDR4, C11orf91, H6PD, GRAMD2A, CALY, SPINT2, TRABD, CARF, PENK, GPR62, BEND4, HOXA13, CFAP77, OSR2, SNAI2, LMO7, DPYSL5, CYREN, NGEF, C16orf86, CNTNAP2, SQOR, XKR7, TAFA4, NBAS, PCBD2, OXR1, KCNN3, TBX3, PDE4A, LTN1, RUNX3, SOCS3, PDPN, PROP1, RGS6, SFTPD, ADGRL2, ADAMTS8, TRIB1, PTH1R, ANP32E, MYH10, PIEZO2, STK32A, NTRK2, FRMPD1, DMRT3, SGIP1, KCNT2, FAM43A, ISL2, PBX4, QPRT, ST6GALNAC6, DPP6, ANKRD13D, PDE1C, SLC24A4, ACOXL, SEMA5B, TMEM101, MSRB3, ATP2C2, HBM, DLX2, ATP11B, PIF1, CDH20, UBE3C, PDE4DIP, PLPPR5, FADS6, TNS1, CDKN2C, LRRC4, STUM, H4C6, DAB1, P2RX2, TRPA1, FAXC, ULK4, INSRR, DZIP1, PGAP4, DAB2IP, SLC22A25, HOXD9, TENM4, HS3ST2, TFPI2, BEND6, OSTM1, UPK3B, ZNF433, SYNGR3, GLI3, EBF2, PTPRS, CNRIP1, PRKD2, OSBPL5, GPR132, AMH, NLRP1, GOPC, BAMBI, CORO1C, CCDC3, ASTN1, SLC6A15, CBFA2T3, KCNG2, STAG1, RASSF2, ACHE, PIP4K2A, HTR1B, ZNF544, OGFOD3, UNC5CL, ZNF671, CRACDL, HLA-C, EFEMP1, PPP1R13L, ZSCAN31, C5orf52, SALL1, SGMS1, ELAVL2, RAB3C, ZNF429, RRAS2, DIO3, NKX2-4, JAK3, PPFIA3, OCA2, NAV2, LYPD6, MAML3, POM121L2, TENT4A, COL4A1, MAN1B1, INA, ASPNAT, CADM1, RNF135, CPN1, CIDEC, HOPX, SEC14L5, OR10AD1, SMAD7, TRIM9, LRRC3B, BHLHE22, ZNF264, IGF1, UQCRH, ZNF655, MSX2, UNC5D, ZNF350, TTLL12, ALDH3A1, PCDHGA2, ARAP1, CRHBP, NODAL, FANCC, C5orf22, CSMD2, LIMD2, FAM43B, ZNF273, C14orf39, GLYATL1, AACS, HNF1B, TADA2B, TNNC2, ALDH5A1, MICALL2, GALNT2, LRRC52, NFE2L1, HTR1F, PITX2, AP3B2, EPHA4, GRM1, CA10, FRY, CHST2, EMX1, MTR, PTHLH, ARHGEF1, KCTD1, CFAP95, TRIP13, LRAT, SALL2

Column: CAC2-45-1645-s001.docx-3-Genes_in_methylation_panel_n_2_682_1
Genes (240): CDA, CDK4, PROB1, HHEX, FUT6, NPHS2, ANGPT1, GBX2, RGS9, STARD13, REST, CIZ1, KCNK6, PLEKHB1, EPHA6, MAP9, TMTC1, CDC25A, ASCL1, FBXO48, EOGT, CYP2R1, NKX1-2, SBF1, SIX6, ETV6, ZNF598, LHX9, BDH1, HHATL, SNX21, HOXC11, PROM1, SGCZ, SP4, NR2E1, MAMDC2, MCF2L2, DAD1, DYNC1H1, OXCT2, SLC16A11, FOXI3, EYA4, KCNG1, MCOLN2, MORN5, NCR2, HS6ST3, HTR5A, SORCS3, SELENOM, PDGFD, COL4A2, HMGA2, RBFOX1, RUFY4, RIN3, ANKDD1A, FAM110B, RAG2, CSNK1A1, NEUROG2, PHACTR3, NKX2-2, TENM3, COTL1, KRT19, PTF1A, MYCN, BCL2L11, SPATA31A1, EMILIN1, KCNA3, SNX19, SORCS2, HLF, NOTO, H2BC9, PIK3R5, BARHL1, PRR16, PLAAT3, C1orf94, JUN, PCDH15, NUDT14, TMEM134, ZNF610, MRPS21, DCST2, RAB11FIP4, NGFR, EOMES, CDH2, LONRF2, HCK, SPOCK2, UST, GAS1, ZNF829, RPRM, ELFN1, MUC12, PTPRN2, ZNF462, RBFOX3, NKX6-1, PPP1R12C, ARHGAP40, HJV, ZNF777, PUM3, RPA3, SCOC, PEAR1, NKX2-1, ALX1, CACNA1D, RASGRP1, HOXD8, TECR, MRPS30, SOX14, ZEB1, LEMD1, GIT2, DRD1, MIDEAS, PITX1, EBF1, DPYSL2, DRC2, RAPGEF4, FMN2, NRP2, YBEY, DLG2, ZNF43, SLC35F1, TXNL4A, CHFR, LPAR2, ZNF587, PRMT8, ADCY2, HMG20A, PRRT4, OTP, NFATC3, EMX2, S1PR5, ADHFE1, PLAC9, ZNF543, PDE10A, TM6SF1, RGS22, GPR88, MYEF2, EPOP, FRMD4A, PARP6, ZNF703, KCTD8, ZIC4, SPSB1, GCM2, TNIP2, AEBP1, SEZ6L2, DRC5, GPR85, UCK2, NPR3, GNAI1, OR4D9, KRT7, IRAK1BP1, SCUBE1, PPM1N, GPX7, ZNF30, DBX1, GPR150, BCL11A, ABCG5, CBS, TMEFF2, PRDM13, H2BC3, HMSD, SYF2, KCNAB2, PAX2, FKRP, COL1A2, PGBD5, ADCY8, SPMIP8, SPECC1, SCNN1B, SLC23A2, ZNF280B, OAZ1, COLEC12, PDE4D, HBQ1, ITPKB, HSPA1B, TERT, PRRT3, XDH, OTOP2, GNG12, IRF4, ZNF184, PCDHGA3, ZSCAN12, NID2, ARRDC2, PIP4P2, PRDM2, TRPM4, PLEKHN1, ADAM11, HOXB2, GTF3A, MECOM, TIAM1, GRIN1, ALDH1L1, GNAL, ALKAL2, IRX3, A1BG, PROX1, SNTG1, ANKRD11, ESAM

Column: CAC2-45-1645-s001.docx-3-Genes_in_methylation_panel_n_2_682_2
Genes (229): IRX5, TRAPPC11, RPL13, GLIS3, SHISAL2A, USP44, TRIM67, CCT4, ZNF410, SYCP2L, ANAPC2, SNAP91, ETHE1, FAM171A1, BRF1, GPS2, FGF20, ADRA1A, RGS12, KIAA1217, RGS7, ZNF304, ZNF728, ZNF814, CCDC13, KCNQ2, CCDC102B, GLCCI1, HTATIP2, LINGO1, RHBDL3, DBH, SOX1, TMEM74, OR51D1, ADCYAP1, ANKRD44, GARIN1B, GRIN2B, KCNK4, CAMK2B, H4C8, NRG3, CHRM2, PLTP, EGR4, RASL12, TIPE3, CD1D, EDNRB, HES3, TAFA3, ULBP1, HSP90AA1, LRRC7, PRDM6, ZNF140, TMEM25, SPATA31A3, BMF, ST8SIA4, NFIA, EPHB3, LRRN4, DDIT4, KRABD3, PAX3, KRI1, DMBX1, RUNX1T1, SYDE1, LHX2, CAND2, WNT6, NHERF2, GADD45B, IFITM1, SIX1, HOXC10, PRIMA1, NR5A2, NTN1, LASP1, SNX3, TOX, KRT86, DAPK1, SIX3, PRKCB, ZIC5, GUCY1A2, NDRG4, MPPE1, TIFAB, ALKAL1, APBA2, DNAAF3, DLGAP2, IGFBP7, GPR4, C1QL1, ADGRB3, NCCRP1, HOXB4, CTBP2, ZNF92, PRLHR, ZNF528, OLIG2, MSI2, KCNK2, NBEA, CPZ, PDXK, KLF4, HRK, ST8SIA2, KCNS3, USP7, SMPD3, SNTG2, CYP26A1, AURKAIP1, LFNG, CBX2, MFSD2A, GJB5, RAMP2, GAPDHS, CXXC1, SLC25A33, C12orf42, TCF24, RNF126, ATP13A1, ADAMTS12, ZSCAN23, EFCAB6, CLVS2, S1PR1, KHK, DLEU7, KAT7, RFX2, GABRA4, ZNF132, NOL4L, ZIC1, HOXA7, ZNF678, ANTXR1, PCDHGB6, CXXC5, MAST3, GJC3, LYPD1, KAZN, ADGRA2, ZNF771, SIM1, PPP1R3A, CUX2, KCNB2, SEMA3D, DNAH11, PRXL2C, EXOC2, MAPK10, GRIA2, VIT, STT3B, ARHGAP12, KBTBD2, CYTH4, FAM78B, ASB18, BNC1, CELSR3, SPARC, ME3, FRMD4B, WNT10B, INSIG1, NTM, OPLAH, SLC1A5, POGZ, FOXL2, PABPC1, CDH4, EVX1, ZNF568, LDB2, ROBO3, N4BP3, H3C3, NR4A2, HID1, ECE1, PARP11, ELMOD2, SLC32A1, CELF6, FOXP4, SERPINE1, PARP8, PAX1, COL8A1, KCNE3, ZFP64, CNTNAP5, DSC3, TBCA, GSX1, CACNA2D3, PTGDR, PDIK1L, FAM163A, CALCA, KLF9, PON3, ST3GAL1, CMKLR2, KLF15, SLC6A3, C1QTNF2, WFIKKN1, NKX2-8, DNAI3

Column: CAC2-45-1645-s001.docx-3-Genes_in_methylation_panel_n_2_682_3
Genes (233): DCLK1, GRIK2, POU3F3, FLNC, EN2, LRRC34, PLD5, ASIC2, COL24A1, ATP7B, ADD2, PPP1R16B, DLGAP3, SLC37A2, PKP1, FOXF1, TRIM71, CIDEA, MOGAT3, KCNK9, VWCE, MDFI, RASGRP2, AGPAT3, CDHR1, OLIG1, NELL1, NEU1, CBX8, SLC10A4, ALDH7A1, METTL24, MBLAC1, BMS1, OSBPL2, GRM3, GAS7, NR2F2, PDCD7, NBPF3, RXFP3, HMX1, IRX6, RERG, BMPER, PXDN, ONECUT1, HOXA10-HOXA9, CSMD3, ACOT7, ASPHD2, ESRRG, METTL4, CPNE7, FOXP2, LHX4, ADRB3, AMDHD1, CREB5, TCF21, ADCY4, MCRIP2, EXOC8, FAF2, H2BC13, B4GALNT4, TMEM163, ANKRD34B, SVEP1, ATOH1, NRARP, ZNF418, RNF180, PDX1, TADA1, PREX2, SAMD10, CPE, MKI67, CADM3, ENTREP3, ACSM6, PHLDB1, NOL4, GABRG2, CNTNAP3B, SP9, ZNF141, KCNJ12, SLC16A1, WNT5A, NQO1, TMEM121B, CIBAR1, SLC16A5, SLC8A2, CD70, ZNF724, MITF, STOX2, SLCO2B1, SYCN, CCND2, BTN3A2, NETO1, SCAND3, HFE, HYCC1, RIPPLY2, ZNF569, C9orf50, DGKI, ARID3C, IPMK, SLIT2, CRISPLD1, WIPI1, RBBP6, TTYH3, CMBL, WDR18, VAV2, SHC3, FMO5, TBXT, TPRA1, UQCRHL, NFYC, PLXDC1, SLCO4C1, NKAIN2, COL9A1, VSX2, DCC, BOLL, IRGC, FOXL2NB, SLC25A20, CALCB, TMEM240, LHX8, TPH2, CCDC54, PHF21B, TLX1, ANKRD63, ELFN2, C11orf87, SH2B3, RGS10, SNAP47, SIAH2, DOCK10, ZNF506, WNT1, FGD5, ZNF548, TRIM28, HAUS5, DGAT1, RIC3, MAPK1IP1L, TBR1, KRT77, GSC, NOTCH3, AMN, QTRT1, ZYG11A, GRM5, QRFPR, GRIN2A, BIN1, CRIP2, FOXF2, PAX9, C9orf57, RBM20, SYNPO2L, EID3, NEUROG1, NOS1, KCNC3, NPBWR1, PCDHGB7, HCN4, AHCY, TAFA2, NR5A1, GASK1A, TRA2B, SGTA, ZNF701, ZIC2, LRP5, CEP85, MYOM2, ARHGAP21, ADGRL3, TSPAN11, WNK4, SIX2, AVPR1B, PRKCH, TCF23, TAC4, CDH5, IRF2BP1, INPP4B, OPCML, PURB, CTF1, CYP24A1, MTHFD2, PTK2B, ZNF268, FGF11, SHISA7, PIK3R2, NXPH1, ZDBF2, HNRNPAB, NRG2, MICU3, C1QL3, GRIA1, MMP9, LAMP5, RUNX2, POLR1B, UHRF2, WNT10A, ZNF136

Column: CAC2-45-1645-s001.docx-3-Genes_in_methylation_panel_n_2_682_4
Genes (231): ZC3HAV1L, NR6A1, TBX18, DIPK1C, PCDHGA11, PKNOX2, S100A11, EPHA5, SLC45A4, ATP6V1H, MRGPRF, DOCK6, TFAP2E, TPBGL, HLA-DOA, CXCR4, MDFIC, MED12L, EFNA2, EPCAM, H4C3, BCL9, GATA5, EMILIN2, SPATA31A5, EPHX3, SH3BGRL3, COL5A1, EBF3, CRIP1, TRIL, IGSF9, SLC12A5, DRD5, FOXD3, TFEB, ALDOC, KRT18, NFIC, OTX1, POU4F2, CARD11, PRODH2, CCL2, CSMD1, CLIC6, ST6GALNAC3, FOXA2, IGDCC3, ABCB4, PRPF6, DAW1, CNPY1, ZNF772, ADARB2, SLC30A10, MMP23B, TSPOAP1, STK33, THY1, CCNJ, ALLC, OTOP1, MED29, KCNJ2, CCNF, SIGIRR, NANOS2, HOXA9, ALDH2, CHRNA3, ABHD5, SLC35F3, DTNA, KCNH7, MST1, DLX4, FOXC2, TLL1, QPCT, CLDN11, WIPF1, ISYNA1, CMTM2, OTX2, PRR18, TUBB6, ILDR2, TRPS1, ZNF675, GPNMB, CCL27, VIM, KCNIP4, TSPEAR, MYO3A, FNDC4, WAPL, BCKDK, COL26A1, TMEM26, SHISA6, SEMA4D, LMNA, JAG1, F7, SCRT2, NOVA1, PLCL1, SLC17A6, ADAM23, TAL1, ANKRD33B, SHISA9, HIVEP1, NOX4, H2BC14, ZNF155, FOXA1, IGIP, SYNDIG1L, ARHGAP20, TMEM132C, AKNA, COPB2, ALDH1A2, ZNF570, ANXA1, GALNT10, TLX2, MAL, SUSD5, GLRX5, ARL5C, SRRM4, ZNF256, CHRNB1, AMN1, ADAMTSL1, EIF4A2, MAST1, KCP, RNF44, COL23A1, ZNF83, ISOC2, GRHL2, SLC22A16, ALX4, ST3GAL2, MAP1LC3A, CHST11, FOXH1, TSPAN2, PROK2, ACTR3C, ZNF93, CLIC5, PRRX2, IL20, OSR1, KCNA6, IL17RD, NPTX1, IRX4, RAET1L, DDN, ARHGAP27, RPN1, ECRG4, HOXB6, BTN1A1, ELK3, LMNB1, RIPK1, MAJIN, ZNF114, ESPN, C8orf34, MMP2, FGF14, CROCC, CACNA1E, KCNQ4, STAG3, CD200, INSC, VAX2, SLC1A3, PDCD4, GDF6, ZAR1, ISL1, PODN, TBX20, TCF4, FGF9, SUN2, HS3ST4, B3GAT2, WDR90, HOXC8, ARL8A, ACOT12, MAFB, MAT2B, PDE6B, UNC5C, PTPRO, RFTN1, THSD7A, LBX1, SHISAL2B, FEV, KIF1B, POU4F1, HELT, ITPKA, ZNF592, DLX6, GALR2, CHCHD5, FGFR1, DOK5, COL11A1, SLC35D3, CLVS1, CNMD, ISLR2, TRIP10, NXN

Column: CAC2-45-1645-s001.docx-3-Genes_in_methylation_panel_n_2_682_5
Genes (244): RGPD3, TPD52L1, PDCD6IP, WNT3A, ZBTB49, DLGAP1, TCERG1L, FAAP20, FER, ARHGEF10L, IL21R, BCL6, IGF2BP3, NAALAD2, SERTAD2, FOXD2, SPHKAP, NYAP1, MARK1, CYP11A1, EVX2, NCAM2, ZFHX4, AMIGO3, HAND1, SLC16A10, RHBG, WNT2, KCNJ9, OLIG3, HOXB8, PDE3A, CHMP6, RAD23A, CCNA1, WNT4, TACC2, KREMEN2, EDNRA, ADRB1, KCNC2, LGR6, IRX2, DAOA, ST6GALNAC1, SP7, DAPP1, DNAH12, NECTIN1, FAM90A10, GJA8, FZD5, CCT6B, HMGN4, SHQ1, PTPN11, RAB6C, SLC6A2, PGLYRP2, PAX8, SPDYA, SOX9, AUTS2, HLA-G, LTK, TULP1, RASL11B, CDK17, SYT10, SSTR1, ADGRE1, C6orf132, CDH22, BMERB1, SHH, ZNF582, CBLN4, LRP2, EIF5, ZNF254, KCNA1, ZNF549, NKAIN3, GLIS1, ST6GALNAC5, ZSCAN30, TENM2, NHLH2, EGR3, PTPRN, TUNAR, RPL27A, ZNF793, TCHH, FOXG1, DESI2, DNAH2, SDK1, APOBEC3G, GAD2, CLSTN2, ISM1, ZNF454, TRPC3, PCDHGC3, ZNF23, ASS1, BAALC, SLITRK5, DRD4, ZNF606, ZNF365, ADIRF, FADS3, RPS6KA2, SLC7A14, TENT5B, PEX14, RECK, FST, NXPH2, CREB3L1, IDUA, ZNF682, SAMD14, ZNF347, GPATCH2L, GLT1D1, IGFL4, CTNND2, CARTPT, RASGRF1, C11orf58, CA4, PAPPA, CYP1B1, CDX2, TACC1, PCDHA11, CR1, KCNK12, EPOR, RHBDL1, NUAK1, GRTP1, ATP6V1B1, PLXDC2, TUBB2B, ZNF292, PCDH7, SLC52A3, H4C4, PTP4A3, ZNF565, KLRG2, PALLD, DYRK1B, MN1, CITED4, ZNF2, THBD, HNRNPF, KCNH3, GIPC3, ABCB1, AQP9, GDNF, TFAP2D, WNT7B, P2RY1, PYDC1, GLB1L3, SLC2A9, SOX11, CFAP92, TGFBI, SDC2, PRDM14, RORB, EIF4E1B, GRIN2D, ADK, ZNF285, AVPR1A, HOXC4, FOXL1, B3GNT9, H4C11, PLCL2, APC2, RELN, COL14A1, LIN28B, PFKP, ZNF395, GFOD1, RCSD1, ADCY1, PTTG1IP, GRIK3, PPP1R16A, RGS20, OLFM1, SLC12A2, TMEM106B, OGFRL1, PIK3AP1, SPATS1, MYEOV, C19orf81, CACNB1, TMUB1, PROCA1, ZNF648, BOC, RTN4RL1, ITGA4, DLX5, NTSR1, PPP1R14C, SATB2, PTPRT, VCAN, BOD1L2, LRRC8D, TNFRSF25, BDNF, CCDC60, M1AP, FEZ1, ESR2, WIPF3, PDE8A, EIF6, TRIML1, PTPN2, CRLF1, SLC24A2, FOXE1, ENAM, PCDH8, SERPINH1, PBX3, MEGF11

Column: CAC2-45-1645-s001.docx-3-Genes_in_methylation_panel_n_2_682_6
Genes (235): ABCC8, CRYGD, STAC2, PRUNE2, FAIM2, BEST1, HNRNPA0, CLEC14A, ZNF236, RNLS, PPFIA4, HS3ST3A1, LDAH, ZNF90, MGME1, ZNF445, SOST, CHCT1, HSF4, DYNLL1, TNFRSF19, SIPA1, H3C4, GPC6, RADIL, IFNA8, PODXL, ODAD3, H2AC16, BTG4, RUNDC3B, CFTR, SLC39A11, RAB34, APOBEC3H, IGF1R, SLC13A3, HSPA2, VRK1, NRIP3, AK4, MEOX2, PUS3, CDC20B, URAD, TFR2, ENTPD4, HAND2, SFMBT2, DPY19L2, PCDHAC1, PAX6, FGF2, CKAP4, CNR1, ABT1, ST8SIA3, HEY2, SIM2, FEZF2, GLB1L2, CPNE8, FYN, ZSCAN1, VAV3, APBB1IP, LHX3, DUOX2, BARHL2, RPP25, TTPA, TRPC4, SHANK1, CHSY3, CYP4F8, PCDH17, DIDO1, FOXD4L1, MARK3, GNE, ADAMTSL5, LRRTM1, ST6GAL2, GSG1L, NRN1, ANKRD53, POPDC1, GFRA1, ARPP21, CRHR2, IFFO1, ZNF213, RASAL1, LHFPL3, TMEM132D, KCNMA1, PTCRA, NPY, SSB, VSX1, FBXL7, RNF111, GNG4, ASTN2, ZNF583, SMAD6, SLC35F4, OBSCN, TJP3, FGF12, ACTG1, IGFBP3, CACNA1H, ELMO1, OR6S1, TET2, HS3ST1, NCOA2, HLX, TSPAN17, IGSF21, TBC1D1, RESP18, TSPYL5, WNT11, CLDN5, BTRC, DNAJC1, CYTH2, FGF19, TMEM174, HNRNPLL, EFNB2, MFSD11, LCOR, NEUROD1, TFAP2B, ATP10A, CR1L, PLEKHG4B, SNTB1, CASZ1, QTMAN, LDLRAD4, ZNF813, SLC25A36, EPHA8, TMEM59L, PPP1R9B, FHIP1A, CHST6, ADAMTS2, HOXD13, LMX1B, TRABD2B, PKIA, AKAIN1, CRACR2B, GHSR, SOX17, WNT3, GALNT17, PDZRN3, SFRP1, HNRNPU, ITGB2, ANKRD34C, GNAO1, AKAP12, XYLT1, DUSP4, CPNE5, SLC2A1, KLHL21, ST8SIA1, PRDM12, TENT5C, AGAP3, SLC25A32, TOGARAM2, PTPRU, TMEM178B, ZNF229, FBXO11, SLC38A3, CHL1, FLG2, BNIP3, SNAPC2, TFAP2C, SLC1A4, TOX2, FBLL1, AK5, CXCL12, CELF4, SLFN11, EPB41L4A, AMOTL1, CFC1B, GLIPR1L1, TAC1, GSX2, RAP1GAP2, POU2F3, NAA38, MCUR1, EGR2, BICD2, GABBR2, FCHSD1, LYL1, C16orf95, IRF2BPL, SPAG4, TRH, ATP5MC2, RPL8, TTC28, GAP43, TXLNB, CHRM4, GREM1, EGFLAM, ZNF540, EPHA10, ZNF416, HMX3, SPTBN4, ARC, ITPRIPL1, SFT2D2, FCGR3A, TMEM59, PF4

Column: CAC2-45-1645-s001.docx-3-Genes_in_methylation_panel_n_2_682_7
Genes (230): FAM13B, LAG3, DPP10, GNB4, SKOR1, SSTR2, CCDC57, EFCAB10, PLEKHG3, COPS7B, JPH3, DKK2, HLA-E, ALX3, AQP2, JARID2, TRANK1, SNX32, TNFSF11, C12orf56, VAT1L, CERS4, BCL3, HMX2, MSX1, NALF1, WNT9B, POLR3B, CRCT1, FEZF1, FIBCD1, MAP3K7, SYT8, GALNT12, ADAMTS20, ZNF322, PAQR8, HOXD12, DNAJB4, ZEB2, XKR4, PMP22, ADCYAP1R1, NKX2-6, FTH1, CBX7, HNRNPR, CALCOCO1, RIN2, IRX1, LRRC32, NTRK3, GBX1, HSPA12A, MTCL3, SHOX2, H1-5, RBAK-RBAKDN, MYO18A, MGAT5B, STMN2, ZNF385D, SPON2, CCNB2, MRPL54, ZNF486, HOXA10, ABHD12, ZFAND3, CCDC8, SHKBP1, DACH1, ALDH1A3, CD34, CALN1, SPEG, UCHL1, PACSIN3, ANK1, BRI3, JAM2, NEUROD2, TWIST1, GRIK4, TCF3, ACTL6B, RIPPLY3, LAYN, SHCBP1L, HPD, SCAMP5, SPRED2, ZNF804B, OSMR, SDHA, ITIH5, SARAF, PLXNA4, GFI1, SMIM17, RNF17, TBX2, NOM1, E2F7, SPSB4, MC5R, IQSEC3, RIMS2, ZNF502, TNS3, MCIDAS, INPP5E, KLHDC7A, LRRN1, RNASE3, SACK1A, PRAC1, RAB28, PRDM1, LHX5, CPXM1, MCC, DPYSL4, SF3B6, DENND5A, FGF3, ATP2A3, FAT4, CH25H, ENDOD1, HIVEP2, SETBP1, MARCKS, STON1, UNC5A, FGF1, GABRB3, TLR4, ZBTB43, TRIM17, ZBED4, GNAI2, SBK1, TMEM178A, TMC5, CCDC181, MINAR1, SOX5, TARDBP, ERRFI1, ACOT11, FRZB, FGF8, NFIX, ZIK1, BHLHE23, XKR9, CEP44, ZFP82, GML, NEUROD4, ARHGEF4, CADPS, ZNF135, CLIP4, FLT3, GUCY2D, KCNQ5, COL1A1, LMTK3, ELAVL3, SLFN13, DOCK2, MTDH, GSDME, AOX1, TBX1, PRDM16, DNAJC6, TRIM2, SFRP4, TMEM131, ZNF669, FOXN3, PDGFRA, NID1, CCDC175, CRTAC1, PCDHB1, MYOD1, ARHGAP5, POU3F1, GALR1, CDKL2, EPB41L3, SGCD, ZNF331, DUOX1, BEND5, FOXD1, CAPN2, ACBD5, PAIP2B, TGDS, LRFN5, PBX1, TBX15, VSTM4, BMP7, OR1F1, REEP3, TGIF2, KLK1, UNKL, LIMS1, FBXL8, FOXB2, RUFY1, CPAMD8, UPF1, FOXD4, ONECUT2, CPNE4, FOXD4L6, GDAP1L1, PTK7, RNF220, NEFH, EYA2, CTNNA2

Column: CAC2-45-1645-s001.docx-3-Genes_in_methylation_panel_n_2_682_8
Genes (243): DIS3L2, ADAMTS1, PRKAR1B, BLCAP, HOMER3, PLEKHF1, CDH13, PPP1R18, CLCN1, CTAGE1, INSM1, BCAT1, NPR1, IRF1, TIGD7, RAX, DIABLO, HOXD11, TLX3, HOXB13, SOX21, MKX, PYY, ZNF69, ANGPTL2, PRMT2IP, PCDH10, RTN1, RASSF10, DRGX, GAL3ST3, PLPP7, ZSCAN18, AHRR, SFRP2, C3orf80, FOXB1, EDARADD, ZNF134, FERD3L, APOE, PRRX1, TET1, GAD1, FRMD3, TEX15, ITGA11, PREX1, LEPR, DNAI2, ACVR2A, SLC26A4, ANKS1B, STC1, ZNF626, PHOX2B, NCAM1, FNDC1, MAPK8IP3, ZSWIM2, CBLN1, SLC8A1, DYSF, GLP1R, COL15A1, PRDM8, SLC45A1, MAML2, SYNPR, PITX3, H4C5, SHF, NPTX2, SQSTM1, FZD10, TBC1D30, RUMY2, MATK, HES1, RPRML, CRMP1, MEX3B, EVL, MAFA, ZMIZ1, LMX1A, GJD2, RNF41, CHURC1-FNTB, ELAVL4, NIPAL2, PPP1R1B, PAX7, NPAS3, SH3BGR, H3C11, MNX1, LRRC59, RGL1, LRGUK, TMEM61, TSSK3, KLF12, LDHA, TCEA3, ACAN, GCLC, NRXN1, UBB, SLC6A20, SLC16A12, CD8A, LIG4, SLC38A4, EPO, FLI1, NKX6-2, POMC, KCNS1, SPHK2, MAP3K1, HEY1, CACNG8, RAB6D, ZNF622, PEX5L, SF3B5, ANKLE1, MAD2L1BP, TBL2, ERBB4, MRM1, KHDC1, PER1, MXD3, CDC23, TBX4, PRELP, ZFP3, UBL4B, PTGER4, GPR26, CORO6, MEIS1, HEYL, SH3RF3, INSIG2, KANK1, ASCC2, KCNK13, GLRA3, WT1, EYA1, LRRK1, RNASE2, FLT1, RACGAP1, VWC2, FOXD4L3, B4GALNT3, BEST4, HS3ST5, C14orf180, MRPL23, KCNH1, TBX5, LTBP4, MOS, OXTR, WRAP73, ADGRV1, KDR, FBXL18, POU6F2, GMPPA, MBOAT2, LAMA1, L3MBTL3, ST8SIA5, HAPLN2, TRIM36, GRK7, ZNF496, ONECUT3, ENTPD3, PAX5, EPSTI1, SALL3, DPYS, ORC2, NVL, DHRS3, IL17REL, SMARCD3, RFX4, ATN1, SYT1, GIPC2, RASSF1, SECTM1, SIPA1L3, NIPAL4, HOXC13, STXBP5L, MTSS1, SLC19A1, VAX1, HPSE2, SPAG6, POU4F3, PHOX2A, TSKU, ROBO1, NPDC1, VWA3B, NEUROD6, IGLON5, ZNF382, CDK14, GABRA5, CNOT12, PCDHB5, CDKN2A, EPHA7, SEPTIN9, TMEM108, ID4, LBH, H2BC11, ICAM1, CIMIP1, UBE2QL1, ZNF835, SLC4A11, RARB, CACNA1A, SC5D, CA5A, ATP8A2, BTF3, NOL3, PNMA8A, GNG3

Column: CAC2-45-1645-s001.docx-3-Genes_in_methylation_panel_n_2_682_9
Genes (220): ADAM33, RAB37, RANGRF, ADAMTS5, SLC46A3, CCDC88A, RMI1, ZNF521, SLC3A2, CFAP157, LHX1, MZT2A, NKD1, CPXM2, USP29, B3GNT6, C10orf53, SEPTIN10, PRSS16, PTPN5, MGARP, DCHS2, RNF187, ZNF763, VSTM2A, NICOL1, TJP2, CAMK2N1, TMEM196, BCAN, MROH6, PRKG2, LAMB1, EN1, ZNF850, ZBTB8B, SLC7A4, YWHAQ, CYP26B1, UAP1L1, PLG, YJU2B, CEACAM7, BCAT2, ZBTB16, NKX3-2, ACTN2, STK3, CACNA2D2, SAMD3, GABRG3, UNC13A, TMEM266, RAB31, NTNG2, ANKRD45, RUMY4, RTP3, RTN4RL2, FLOT1, EEF2K, GHR, PCDHGA1, DPF1, ILDR1, IMPG1, CALM3, HOXA11, PGR, COL25A1, PLPPR1, ZNF536, DCDC2, SQLE, ZNF219, FBXO10, NFASC, PLEKHG4, TTYH1, NKPD1, YWHAG, HAPLN4, ZNF329, KIF6, DHX33, PTGFR, LPGAT1, UTS2R, BARX1, FCGR1A, ACSS3, CNIH3, VENTX, CCDC184, LRRC9, COL6A1, CRYGN, DLX1, GPR37, SLC8A3, RETREG1, ID3, HS3ST6, SUMO1, RERE, HTR7, ADAM19, AKR1B1, CPEB1, HOXD10, ITPRID1, BARX2, TRIM58, TFPI, KLF16, MMP16, DNMT3A, CERS5, ZNF154, SLITRK3, ASIC4, ACE, CORO7-PAM16, OR2V2, PRAC2, NKX2-3, SOBP, CDO1, ABCC4, NEFL, ETAA1, MLYCD, PDE2A, ADAMTS9, EPHB4, F12, RARA, XTBD1, PLK2, SNORC, PDE4B, STX11, CLXN, PAQR9, PPP4R3A, LRFN4, STOM, CADM2, KLHL42, GRAPL, ACTB, ICAM5, RXRG, ADGRD1, BSND, CCBE1, DMRTA1, ENOX1, EPHB1, BIK, SEC14L2, WIF1, LRRC38, NMU, CNGA3, HPDL, IGFBP5, SLC6A17, GALNT14, ANO4, DMRTA2, DMRT1, HOXC12, ODAD2, IER3IP1, SH3GL1, BRINP3, SHE, ZNF621, GATA3, SV2C, KIZ, NAGS, POU3F2, SRGAP3, VGLL2, PSD, ZNF789, ID1, TARS3, MYO16, TOP2B, FOXJ2, LRP12, UNCX, SHISA2, NFATC1, PPP2R2B, NKX2-5, PLAG1, GFRA3, NT5C1A, KIF5C, CYBA, PANX2, VEGFC, ABHD2, FAR1, RSPH9, NRG1, SPACA6, ARHGEF25, AJAP1, HAAO, MTERF1, NEUROG3, TFAP2A, INSM2, TMEM33, RORA
